Source: Rummagene, which extracts columns of genes from supplementary tables. Genes are given as human symbols even where the study used another organism, and not in the table's order.

Genes (9): C2, C9, C6, C5, C4A, C7, C12orf57, C3, F11
Column: pone.0244200.s006.xlsx-Figure_8_D-Unnamed_1
Caption: (XLSX)  Click here for additional data file

Genes (6): CENPX, DIO3, MAB21L3, UBA7, DIO2, ACKR2
Column: pone.0244200.s006.xlsx-Figure_8_D-Unnamed_4
Caption: (XLSX)  Click here for additional data file

Genes (7): C6orf47, BAG6, WHR1, PRB3, MSH5, GPANK1, CLIC1
Column: pone.0244200.s004.xlsx-Suppl_Fig_S1-Unnamed_5
Caption: (XLSX)  Click here for additional data file

Paper: PMC7822345
